Gene lists read by software from the paper's tables and supplementary files (Rummagene). Names were converted to human gene symbols, whatever the organism studied; row order is not kept.

Genes (22): ABCC1, ABCG2, ADA, AKR1C2, AKR1C3, ASNS, BIRC5, DCK, ERCC1, ESR1, IL2RA, MGMT, PGR, RAD23B, RRM1, RRM2, RXRB, SLC29A1, SPARC, TYMP, TYMS, VDR
Column: pone.0090028.s004.docx-0-Entrez_Symbol
Caption: **Table S3**  Biomarker rules. Thirty-four biomarker rules are shown that match 20 FDA approved drugs to 22 targets according to sensitivity or resistance alongside supporting evidence for these interactions.(DOCX)  Click here for additional data file

Genes (140): ABCB1, ABL1, ACE, ACHE, ADORA1, ADORA2A, ADORA2B, ADRA1A, ADRA2A, ADRA2B, ADRA2C, AKT1, ALOX5, AMY2A, AR, ATIC, ATP4A, ATP4B, BCHE, BCL2, BCL2L1, BRAF, CA2, CACNA2D1, CHRM1, COMT, CSF1R, CXCR4, CYP19A1, DDC, DHFR, DHODH, DNMT1, DRD1, DRD2, DRD3, DRD4, EGFR, EPHA2, ERBB2, ESR1, ESR2, ETS1, F2, F5, F8, FGF2, FKBP1A, FLT1, FLT3, FLT4, GAA, GART, HDAC1, HDAC2, HDAC3, HDAC4, HDAC6, HDAC7, HDAC8, HMGCR, HPD, HPRT1, HRH1, HTR1A, HTR1B, HTR2A, HTR6, HTR7, IGF1, IL1A, IL1B, IL1R1, IL2RA, IL2RB, IL2RG, IL6, IMPDH1, ITGB3, KDR, KIT, MAOA, MMP1, MMP13, MMP14, MMP2, MMP3, MMP9, MS4A1, MTOR, NFKB1, NFKB2, P2RY12, PDE3A, PDE4B, PDE5A, PDGFC, PDGFRA, PDGFRB, PDPK1, PEG10, PNLIP, POLA1, PPAT, PPP3CA, PPP3CB, PPP3CC, PPP3R1, PPP3R2, PTGS1, PTGS2, RAF1, RET, RHOA, RRM1, RYR1, SCN5A, SCNN1A, SCNN1B, SCNN1G, SERPINE1, SLC6A4, SRC, SRD5A1, SRD5A2, SSTR1, SSTR2, SSTR3, SSTR4, SSTR5, TIMP2, TNF, TOP1, TOP2A, TOP2B, TPO, TUBB, TUBB2A, TUBB2B, VEGFA
Column: pone.0090028.s003.docx-0-Drug_Target
Caption: **Table S2**  Expression and network-based drugs and targets. Two hundred and sixty unique drug targets for 123 FDA approved human are shown alongside supporting evidence for the drug-target interactions that guideds4 inclusion in the network-based prediction algorithm.(DOCX)  Click here for additional data file

Paper: PMC3956546
